Gene lists read by software from the paper's tables and supplementary files (Rummagene). Names were converted to human gene symbols, whatever the organism studied; row order is not kept.

Genes (6): IRAK1, TIRAP, TLR5, TLR6, MYD88, TLR9
Column: ijms-26-02274.nxml-Table_2-Antibody_Expression_PoS_vs_Time

Paper: PMC11900511
